Paper: PMC3534563
Source: Rummagene, which extracts columns of genes from supplementary tables. Genes are given as human symbols even where the study used another organism, and not in the table's order.

Column: 1471-2164-13-431.nxml--Gene
Genes (12): DHX58, RSAD2, IRF1, SACS, STAT1, TLR3, IRAK4, ZNFX1, EIF2AK2, ISG15, IRF7, TLR9
